Source: Rummagene, which extracts columns of genes from supplementary tables. Genes are given as human symbols even where the study used another organism, and not in the table's order.

Genes (166): NCAPD3, UBR4, ATP2A2, MTCH2, YWHAB, KIF14, ARMCX3, RANBP6, TMEM43, TMEM33, STOML2, BRAT1, ARFGEF2, NUP205, TUBA1C, GTF2I, TUBB, YWHAE, KRAS, ARAF, GK, ARFGEF1, PRDX3, SLC25A6, CHCHD3, LRPPRC, COX5B, QPCTL, IPO13, PRKDC, TIMM23, PPP6R3, FNTA, TUBB4A, IRS4, ABCD3, HADHA, DCAF1, MMS19, FANCI, TTI1, COG5, HEATR6, LYAR, TUBA1A, BZW1, FDFT1, MGST3, EIF2B4, SGPL1, SEC61A1, VAC14, OPA1, NAP1L1, YWHAZ, HACD3, COG7, XPO1, MTOR, GBF1, CAD, LTN1, IMMT, CCT3, DNAJA1, ATP5F1A, CLTC, PPP6C, CKAP4, TNPO1, SAMM50, SLC25A3, CALM2, HRAS, EMD, COX7A2, RPL37A, EIF5, VDAC3, C11orf58, PIP4K2B, LRRC59, RAP1GDS1, KNTC1, ATAD3A, CSE1L, TRAM1, CIAO1, RAF1, MON2, AIFM1, EIF5A2, HEATR3, USP9X, GPC4, FNTB, TOMM22, HEATR1, SMN1, EIF2B1, NUP188, IPO4, ATXN10, EIF2B2, VDAC2, ATP5F1B, COX6C, PHGDH, PIP4K2C, IPO7, YWHAH, ATAD3B, CIP2A, BRAF, PRDX4, ERLIN2, FASN, SLC25A1, SLC25A5, HADHB, CWC22, MYBBP1A, DDB1, RADIL, IPO5, CAND2, INTS3, GCN1, EIF3K, ATP1A1, EIF4G1, PHB1, SAAL1, LBR, PPP6R1, PDS5A, CDKN2A, TNPO2, CDKAL1, ATP5PB, IPO9, BZW2, MLST8, EIF2B3, RRBP1, EIF6, MCU, DDX20, XPO4, ATR, SQSTM1, XPO5, SLC27A4, COX4I1, COG4, ARFGEF3, FANCD2, RGL2, NUP93, NF1, COX5A, RANBP1, THADA, ALDH3A2, USP34, TUBB4B
Column: oc7b00440_si_002.xlsx-Sheet1-Unnamed_0
Caption: oc7b00440_si_002.xlsx

Paper: PMC5785771
